Gene lists read by software from the paper's tables and supplementary files (Rummagene). Names were converted to human gene symbols, whatever the organism studied; row order is not kept.

Genes (11): RTN4IP1, EP400, SALL2, ACSL5, HIPK1, UBQLN2, BPTF, JMJD1C, RPRD2, RINT1, KRTAP27-1
Column: 41392_2019_67_MOESM1_ESM.xlsx-Sheet1-Unnamed_7
Caption: (Fig. S1a). Details of the motifs in phosphorylated peptides are shown in Supplementary Data **S5**  Supplementary Data S1

Genes (78): PPP1R12A, EIF4G3, AFF4, CAST, MICALL2, MAPK1IP1L, POU2F1, OPTN, HECTD1, CDK12, PLTP, TLN2, RPRD2, MAP4, UBAP2L, SREBF2, POGZ, KRTAP27-1, ZFR, HIVEP1, SALL2, YEATS2, LPP, EMSY, HSPE1, KHSRP, TBXT, RC3H2, DPYSL2, SRRM1, CSNK2A3, BPTF, MAFK, RELA, ZYX, MICAL3, GATAD2B, EP400, VEZF1, UBN2, ARHGAP4, UBQLN2, HSPB1, LMO7, HIPK1, HCFC1, ZC3H14, COL20A1, KRT18, TBC1D5, TTN, CDRT15L2, SEC16A, SIL1, HBS1L, RTN4IP1, RINT1, NCOR1, GRP, JMJD1C, EP300, TNFRSF25, NFRKB, NUP153, EPC2, CDKN2AIP, REPS1, NPM1, PHC3, RAB33B, PSAP, ATXN2L, ACSL5, CNOT12, XIRP1, TJP1, LARP1, RBM12
Column: 41392_2019_67_MOESM3_ESM.xls-Site_ident-Gene_name
Caption: (Table 1). Details of the modified sites and peptides are listed in Supplementary Data **S3**  Supplementary Data S3

Genes (597): CASK, PLCD1, UTRN, NUP98, RNF31, SNX17, CTNND1, PCCA, NFIA, RRAS2, DNAJB2, BRD3, RANBP2, EXOC3L4, MCM2, ARHGAP31, STT3B, ALDH1A1, FBN1, PEBP1, PECR, CLNS1A, MYH11, LMNA, MAPK6, CHAF1A, TXLNA, EVA1A, ZC3H11A, TOP2A, CDK13, ABLIM1, HNRNPA1, ASAP2, PDCD11, RBM6, PPFIBP2, CD2BP2, PPP1R9A, ITSN1, SLC4A7, STEAP3, SULT2A1, KMT2D, DIS3L2, SRPRB, SNX12, GBE1, TCP1, SMIM1, ALDOC, MCF2L, CBX1, DHCR7, RAPH1, TNFRSF14, PLEKHO2, PGRMC2, LIN28B, RPS28, CBX3, SLC2A2, FRK, RBM5, ETFDH, TNS2, USP20, CD248, WARS1, VIM, PURB, THRAP3, PKD2, RBL2, USP39, PRAG1, PLEKHA7, DNM1, FNDC3A, IQGAP2, UBR4, SIRT1, SH3BP2, ARVCF, TMEM238, SEPTIN7, PCGF6, HIBCH, TJP3, NOS3, SDC2, NSMCE3, FAM53C, NES, PAXBP1, MTARC2, IQGAP1, UBTF, PML, ADH1B, IGSF1, R3HDM2, SIPA1L1, CCDC6, AVPR1A, GPAT3, ERO1A, RBM15B, VPS4B, DBT, YRDC, BPTF, TJP1, RNPC3, XRCC1, AKAP12, CAD, GSK3B, CDK12, TNC, STX7, CCR5, KBTBD11, TMEM26, IRF2BP2, LIMCH1, SYNE2, ACADM, FRS2, AHNAK, SMARCA2, ATP5F1B, CDK17, ZFHX3, CTNNBL1, NUP88, AP3B1, UBE2E3, PCK2, RPRD2, TGOLN2, SEC14L2, GIGYF2, FRYL, FAH, PLEKHF1, PTBP1, MSH6, SERINC1, SLC7A2, COX4I1, ATP11C, LSM14A, DOCK6, PTPRA, SMARCC1, KATNB1, DMP1, TLN1, CTNNA2, PLXDC2, PHF3, PLIN5, NIPBL, SRRM1, UGP2, EIF4G1, TNRC18, PTBP3, CDK18, ERC1, EHBP1, SCD, RABGAP1L, CTTN, CETN2, KIF5B, GTF2I, SORBS2, PGAM1, ALKBH5, LRRFIP1, NANS, SLC16A1, VCAN, NRBP1, ERICH1, EPS8L2, NADK2, TNFRSF19, PALM3, SUDS3, BCL2L13, SMC3, TALDO1, RHBDF2, EPB41L2, RLF, CDH6, HDAC2, ACIN1, SIK2, ECT2, ANP32B, PDCD5, GMPS, MAST3, ZNF639, TPD52, PHF6, MAP1B, DPYS, DDX17, SH3GL1, METTL14, RNPS1, GRSF1, RASAL3, MYH10, SNTB1, SELENBP1, ARID1A, PVR, CUL3, FNTA, HUWE1, ZNRF2, MISP3, RCC1, UBA1, MAP3K8, RBM39, EPHB2, SLC7A10, ARFGAP2, SCAMP2, ALDOA, GAPDH, CLDN1, RBM17, HECTD1, ACADVL, LASP1, LARP1B, HSP90AB1, XPC, ARCN1, USP8, RALGPS2, EIF2A, LILRB5, RANBP1, DNAJC17, RBM12B, ABCC2, SPTBN1, FBXL20, BABAM1, EPHX1, TGFBRAP1, CNOT12, PRKAA1, HOMER3, ACO1, ZMYND11, C9orf40, RNF20, TCP11L1, TFAP4, HSP90AA1, PTS, LPIN2, PHLDB2, APOB, ATF7IP, HMGCS2, MORC2, TMEM245, KIDINS220, EP400, IRF2BPL, PRPF40A, C3, PLEKHA4, LCP1, RRP12, PRPSAP1, DENR, INTS3, NUP188, AP1S1, ACAD9, DOK3, TERF2IP, PALM2AKAP2, CSTF3, CDC42BPB, TNS1, TMPO, PCTP, SENP3, KNG1, NAMPT, BAD, DOCK9, EIF4B, PRKCD, ARHGEF17, BCKDHA, SLC38A4, TRIM24, TAF12, SUMO2, HNRNPA2B1, CYP27A1, PCNT, MDH1, NDUFV3, PPP1R2B, SPECC1, ASPDH, MTMR10, SLC66A2, EZH2, SORBS1, CDK1, GOLPH3, RBM25, SLC35A5, NAF1, HAO2, SRSF8, MAST4, TBC1D24, STX4, PSIP1, ITGA9, SCAF1, APBA1, XRN2, CTH, EXOSC9, MIDEAS, HERPUD2, SCAF11, EEF1B2, PRPF3, CDK7, JUP, ALDH7A1, SRRM2, NUF2, TBC1D4, SMARCC2, AKAP1, MYH9, FMO5, HIC1, SNTB2, PLEC, CCAR2, NMUR1, SERPINC1, SUCO, PCK1, NUP93, AKR7A2, ATG2B, DNPH1, CARHSP1, AKT3, LUC7L2, HECTD4, SPECC1L, HNF1A, NCOR1, TEX2, CPS1, LZTS2, ARHGEF11, CYP2A13, STOM, SF1, RPRD1A, EHBP1L1, FN1, ABCC1, LGALS1, ITPR1, C1orf35, TBKBP1, SNRNP200, NPY1R, DBN1, HEPH, NCK1, KIF1B, ZNF703, BLTP1, RETSAT, SPRY4, KCTD12, CARMIL1, STUB1, PLCL2, PHGDH, GTF2F2, ANXA13, FNBP1, CGN, ENO1, HNRNPUL2, MCRIP1, LMO7, TP53BP1, SLTM, LRRC47, TRIP10, MYO18A, DECR1, USP34, AAAS, PPP3CB, NCOA5, SPTBN2, COBLL1, PBDC1, WDR11, EPB41L1, APIP, PRKAB2, NCAPG, DSC3, SEPTIN9, AK4, PKP2, THOC2, HECW2, PKLR, PPP1R1A, IGF2BP2, CLIP2, ECHDC1, RBM33, TTC7B, GRB14, PPIG, STBD1, ASS1, COPA, CHAMP1, TNFAIP3, MLXIPL, FLNA, JCAD, CCNL1, PTPN2, IMMT, UCHL3, KLC4, TXNRD3, UBE2O, DENND4B, DCP1A, CYP2D7, C12orf43, PARD3B, CAAP1, GCGR, ILF3, CYB5R3, HBA1, UBAC1, ANK1, BRAP, POLR1A, RABGAP1, SLCO2B1, TRA2A, INPP5D, PKM, CD2AP, FBP2, HCLS1, NAP1L4, SRSF2, ALDOB, FARP1, KIF16B, ABLIM3, ARHGEF7, DCAF8, WDR44, MSN, GSTA1, PCSK9, ANTXR1, SVIL, DSN1, PDLIM2, HSPA9, BZW1, MTFR1L, CKAP4, FTCD, ACOT1, ANXA6, SYNRG, ESYT1, MPDZ, PIEZO1, ETFB, CBX5, TJAP1, PHKA2, PRKAR1A, TMBIM1, BCKDK, PCBP1, IRF2BP1, NUP214, SEC62, HNRNPD, YEATS2, CLDN3, BACC1, PIK3AP1, PGM1, PABIR1, RRAGC, TBX3, MYO9B, HBB, TRA2B, AGXT, ARFGEF2, DUT, CAP1, VCL, RTKN, LARP1, GNAS, CDR2L, BRD4, HNRNPH1, AGXT2, NDRG2, VPS13D, NUCB1, PFKFB2, EPB41L5, DMXL1, FLCN, HDGFL2, DMTN, RAB3IL1, ADD1, PBRM1, CYP2B6, SRGAP2B, PXN, RPL12, PCYT2, INPPL1, SRSF1, TASOR, HTT, CCNK, SRSF12, RCSD1, TPI1, PHKB, PPP3CA, C11orf52, IGF2BP1, CHD4, SLC26A2, SULT1A1, IWS1, CAMKK2, RYBP, DSG2, SCAF8, PPP1CC, SLC4A1, LIMA1, STMN1, RIDA, ATM, MTMR12, EIF4G2, TAT, DAB2IP, LMNB1, DUSP9, NOB1, COPE
Column: 41392_2019_67_MOESM2_ESM.xlsx-T_VS_N-Unnamed_8
Caption: four patient samples was precisely evaluated, and the results are shown in Supplementary Table **S1**  Supplementary Data S2

Genes (2077): ADNP, IKZF4, ASGR2, LAS1L, BCKDK, TP53BP2, DEK, FAM91A1, ANO6, UBE2E3, DENND4C, CDK7, EIF4G2, RELCH, RPL15, DNPH1, SNRPD2, HEPH, PDE8A, IRF2BP1, PRKAB2, SULT1A1, ASB3, CBX5, WDR48, ZFPM1, LILRB5, AKT3, SHROOM1, CETN2, PLCG1, CHD4, PI4K2A, ATP5F1C, USP34, LRCH4, GRAMD1A, CTPS1, ABLIM3, EP400, TADA3, MOCS3, PRPF40B, SLC39A7, TMEM176B, PRKD3, PTGFRN, STK11, S100A9, FYN, PLIN5, EP300, PARD3B, EGFR, PDCD4, ALDH9A1, TXLNB, MRPS16, ACOX2, CD226, RAB7A, HERPUD2, EFCAB14, HCAR2, ZFYVE19, SLTM, ZBTB21, REST, PC, MACO1, RFTN1, SLC1A5, MTUS1, TTC39B, ADGRL2, LUZP1, MIEF1, ECT2, DOP1B, PGM2, TNXB, EIF2AK4, PLXDC2, ADAMTSL4, LST1, NHERF1, HNRNPD, NAGK, ETFDH, HOMER3, CLMN, HCK, ABCB4, CP, GP1BA, ZSWIM8, PDLIM4, NUP210, RPS27, DOCK9, SNX27, SLAIN2, SLC7A10, FCGRT, SRSF8, ALDH7A1, QSOX2, RSF1, SEPTIN9, MVP, NEK7, ECHDC1, MTARC2, CD33, PBXIP1, ACSL4, RAB17, DCTN2, DBNL, SRSF10, TMEM201, FGD4, HTATSF1, ARMCX3, ZNF22, BPTF, DPYS, PNPO, NUP153, POLR1A, SNTB2, XRCC1, RABGAP1, C9orf40, PPA2, CAAP1, RER1, TALDO1, ADCY9, USP10, DSG2, NEK3, DNAJC2, OSBPL1A, DBN1, ZRSR2, CHAF1B, SELENON, BLOC1S3, CPNE3, BACC1, CISD2, ZBTB7A, FAM117A, PLEKHG3, DSC3, PDE3A, XRN2, PAK4, ANK1, IGFBP1, BET1, SLC35A5, IRF2BPL, EIF3M, FMNL1, SMIM13, EIF4G3, PRRC2A, F11R, FCHO2, SPN, ICAM1, SACK1G, SUMO2, ATP7B, KHSRP, CD44, GPSM3, HNRNPC, BAP1, NDRG2, ABCC2, RAPGEF2, TBCB, PNKP, TRIM3, PRKAA1, RPS28, MBD1, SSR1, NCAPG, ANP32B, PSD3, RBM17, DPYSL2, ALDH1L1, SRPK2, PPP1R2B, TNC, ZKSCAN8, HAO2, PCTP, TRIM47, FOSL2, PKP4, PHACTR4, SCD, FASN, CTNNA1, ZBTB16, GRIPAP1, PTBP1, HIRIP3, RPTOR, PTDSS1, AK4, KRTCAP3, MYBBP1A, NAA30, SIN3A, ASPSCR1, MTMR3, SLC26A2, DYNC1LI1, TPI1, DNAJC17, TELO2, MAGI1, PEX1, GIGYF1, PLPP6, IGF2BP3, LUC7L3, TTYH3, IRAG2, MED13, TAF15, EIF2S1, CMKLR1, GYS1, CYP8B1, LMNA, BLTP1, CAV2, ATP11B, ERC1, RNF123, MYLK, PKD1L2, RHBDF2, EIF3F, ELFN1, CCR1, HSP90AB1, OXR1, HDAC9, THUMPD1, GLUD1, STAT3, KIF1B, ARHGEF2, CIC, ANK3, ALDH4A1, LRRC47, MDH1, FGA, DNAJC8, RALGAPB, PUS1, SRSF11, NAT10, JUP, R3HDM2, MACF1, MAT2B, DTX3L, CYP27A1, TOP2A, PSD4, C1orf198, CHAMP1, PALMD, FBN1, UBAP1, ARID1A, BRD1, RHBDD1, TMBIM1, PKN2, CTNNA2, NAP1L4, TJAP1, PSMD4, CYP1A2, NUP188, TTC33, GSS, ARFGAP2, CLIP1, NRDC, NOB1, UPB1, SNRK, CEACAM1, ALS2, PBDC1, LASP1, LZTS2, HAO1, TREX1, HLCS, AKAP11, CAD, RLF, PABIR1, UBASH3B, PLCB3, YAP1, PECR, MAPKAP1, UBE2J1, IFNAR1, RREB1, CCAR2, CAMK2D, PDGFRB, ATRX, WARS1, SCAMP3, CTNNB1, NUF2, SMARCD2, ETFB, PRAG1, OXSR1, SLC2A2, OCLN, COASY, DGAT1, OSBP, SMARCA4, SLC16A2, DMXL1, NUFIP2, GTF3C4, ULK1, CAV1, SYTL4, SLC9A1, EPHX1, FMNL2, SPTBN2, EPS8L2, TRIM2, CTPS2, YWHAE, RCSD1, CHD7, PEX14, CCNK, VCL, MAP2K2, PIK3AP1, FILIP1L, STAT2, MPDZ, DOCK6, NSRP1, MFAP1, WDR11, ZRANB2, HNRNPH1, PCNT, PRKAR2A, HRC, DENND5A, GRHPR, NUCLEOLIN, FNBP1, ITSN1, MAP3K1, CLDN11, STMN1, AP3D1, KIF5B, CLIP2, NCK1, WFS1, ASPDH, RECQL, MAP3K11, BCL2L13, PEX19, PGRMC2, DHCR7, EMSY, FKBP3, BNIP3L, DENND1A, THRAP3, CLEC4G, HDAC1, FAM114A1, EFNB3, AAAS, LAT, SNAP23, SUGT1, IRS1, HNRNPDL, PEBP1, POLR2A, MAP1S, TAT, GNAS, AFF4, UBTF, BRD4, KLC1, SEC23IP, SACK1H, HECW2, KIAA0930, PCDH12, TBC1D9B, ZMYND8, SH3BP2, EPS15L1, HBG2, UBR7, COX4I1, SRCIN1, CYP2B6, WASHC2A, MELK, BAZ1A, CYP2D7, SRSF9, NCBP3, RRAGC, ESRP2, PKLR, TRAFD1, KLC2, ABI1, C1orf35, NHSL3, RBM12B, MEPCE, YEATS2, IRS2, ITPR1, SPTA1, FUNDC2, CCNT2, PIAS1, ALDH1A1, SNIP1, NOL8, LARP4B, CLTA, IGSF1, NADK, USF1, OSBPL11, PPP1R13L, MYO1C, SOX13, NEK9, KIF1C, TMEM45B, KIF16B, NBAS, ZKSCAN1, DVL2, UTRN, GOLM1, CKAP4, ATP2B2, MACROH2A1, CMTR1, CYB5R3, BASP1, PI4KA, PLS3, MX1, INTS1, ABLIM2, ADAR, RPS26, ZNF592, RUNX1, SUDS3, IDO1, ZC3H11A, COBL, PEX3, CHMP2B, RBM27, ZBTB5, POR, VPS26B, SRFBP1, ESS2, PHGDH, CAMK2G, C11orf52, TMX1, NUP35, TOR1AIP1, EEF1B2, TMCC1, DBT, CARHSP1, SNX3, PABIR2, UIMC1, PRDX1, ABCC1, ARHGEF6, CNOT12, LIMA1, RNF169, ATRIP, KANK3, EPPK1, CLDN2, RICTOR, INPP5D, FRMD8, INTS3, TBC1D5, PLCD1, ASH2L, PPP3CB, CGNL1, SMCR8, MCM4, SMC1A, APIP, CCNY, ADAM9, PARN, RIPK3, U2SURP, PEAR1, FBXL20, PAICS, ERCC5, LYST, CDR2L, AAK1, MED14, ENTR1, BAIAP2L2, SLC38A3, GMPS, MARK2, DMD, EIF3A, SF3B1, KLF3, FHOD1, SNX24, KDM2A, HNF4A, PELP1, EPHB2, ARVCF, RGL3, ZMYM3, SPG11, PALM, PTGES3, RRP1B, USP42, PALM2AKAP2, LSR, RABEP1, TKFC, CCNL1, MTA3, KTN1, SPTAN1, BAG6, HSPA4, SLC12A4, CYP3A5, ERG, DMXL2, OSBPL5, DAPK2, CEP68, SSR3, STK11IP, SORBS1, PRKRA, SCAF8, OAS1, PDLIM1, MATR3, SH2D4A, ANKLE2, TXNL1, TCEAL3, DCP1A, LARP1, TCEA3, ACTN1, CHPF2, PBRM1, HDGFL2, MED26, ADD2, DOCK4, MARCKS, HDAC7, EDC3, ARHGEF7, TNS1, DKC1, SYMPK, CFL1, MCM3AP, ZC3H4, USP5, FRS2, SPTB, GPATCH8, GPR39, STOM, CLK3, TCEA1, YTHDC1, MAST3, XYLB, ZNF629, SKAP2, NUP88, PCCA, PXN, ABCB7, LRCH1, PLEKHO2, GDI2, LMO7, TSC2, NASP, PRPSAP2, PRR12, PCYT1B, RB1CC1, TBC1D22A, ALDOC, HIPK2, PAGR1, BIRC6, RPS27A, XRCC6, RALY, COG3, RANBP2, ENO1, MDM4, PTPN1, NADK2, JPT1, RALGAPA1, ACTG1, NDC1, SLC16A1, ERICH1, CCR5, IWS1, VAPA, SHMT1, CCDC167, BAZ1B, SLC13A5, HNF1A, BCKDHA, EEF1D, ASPH, DSP, CCDC102A, ZC3H8, SLC26A11, HLA-B, SORT1, CELF1, HLA-F, NCBP1, PTTG1IP, GTPBP1, NEDD4L, PAXX, GPRC5C, ZC3HAV1, KIF21A, MTFR1L, APRT, HBG1, PKP2, MYO9B, HNRNPA0, SLX4, TNFRSF19, SQSTM1, PLCL2, CBR1, PCM1, ATXN2L, BLTP3B, PCYT2, CTH, SLC4A4, NANS, PACS2, RBM14, SLC7A6OS, PDS5B, GATAD2A, CTR9, ADD3, VPS4B, SLC7A2, LPAR1, AHNAK, GALNT7, HGSNAT, RPRD1A, MOV10, TFIP11, CEP43, PEX10, PRKCD, ARHGAP15, DTNA, STK10, TMEM26, MADD, DENND4B, ARHGAP31, LRPAP1, CASP10, ZFP36L1, TAF3, LRMDA, MTCH1, GOT2, CCDC6, BABAM1, MAP3K3, SLC23A2, SCAF4, AKAP12, PCK2, USP6NL, WWTR1, HAL, DCHS1, RASSF8, KCTD12, DAB2, NUP214, GRK2, ZC3H14, HELZ2, FLNB, RNPC3, MYH14, OPTN, POGZ, ACADVL, DIDO1, TNRC18, PSMC1, VPS13D, HS1BP3, ARFGEF1, G3BP1, GPAM, SERINC1, DFFA, ARFGEF2, KNG1, HDAC2, HSPB1, BRAP, BRD9, TLE4, PRPF40A, GRN, NKTR, KMT2D, CLN3, NEXN, SLC38A10, PPP1R18, EIF2B5, USP8, NFIA, ARHGAP1, EPB41L3, DOCK7, ANKFY1, NCAPH, SYNRG, DNMT1, LCP1, TJP2, GFPT1, UBE2V1, LSP1, ALDOB, DDX21, ACSL1, EMD, MAP3K7, TRIP12, MYH9, API5, AFAP1, APLNR, RBM10, FARSA, ASAP2, EPRS1, RBM8A, DOCK1, IGF2BP2, C9orf78, THOC1, IQGAP1, NDUFAF2, RAMAC, BTN2A2, FABP1, GGT7, SGPP1, GOLGA3, ECM2, TP53, DENR, SLC39A14, SEC31A, GMIP, INVS, PWP1, SMC3, ALPL, SH3KBP1, USP47, TOPORS, SLC29A3, NFATC3, NCOA7, TAB3, CYP2A13, EPB41L5, POLE4, EIF5B, VGLL4, CLINT1, CDC42EP1, MTCH2, FBP2, FSCN1, BZW1, FAF1, WDR33, DECR1, HNRNPUL2, PLIN1, ZFR, TXLNA, ASS1, CHGB, TBC1D10B, RPL28, PLEKHA6, GRB14, FLCN, CRK, SRCAP, LILRB2, R3HDM1, NUCKS1, PPIP5K2, SRSF4, RMDN2, C11orf96, SLC25A6, ATN1, PLPBP, IGF2BP1, BYSL, SDE2, LIG3, EIF2A, GIGYF2, PURB, IL6ST, ACTR2, SH3PXD2A, BMP2K, EPS15, METTL14, FBXW5, AKAP9, GGA3, KLHL22, RBM6, CPSF7, METTL16, RETSAT, TREX2, KHNYN, CUL3, MTA1, LRP1, SRPK1, ACBD4, TRPT1, TOM1L1, TUBA4A, DLC1, LARP1B, DOCK11, ATP1A1, TOMM20, PRRC2C, PPP1R14A, SEC22B, NCOA5, CDK13, PANK2, SMARCA2, ANXA13, PLEKHF1, SPEN, SPATA2L, BAG2, PML, U2AF2, STX7, BOD1L1, SDC1, ATP13A3, ATP2A2, USP39, SPATS2L, KPNA3, ACOT1, GPN1, HDLBP, RASA3, ZNF696, TJP3, TBC1D23, APPL1, PRR5, ITPRID2, PCBP2, VPS13C, FKBP15, ISCU, HEMGN, SOWAHB, CDK14, DDX17, ITPR2, GLYR1, TMF1, USP24, ALG3, CAP2, HIBCH, FTO, CDH6, GTF3C1, PIK3C2A, BET1L, MYO1F, PHIP, PDZK1, BIN1, MAST4, DACT3, HDGF, KRI1, VPS50, ILF3, UTP18, LDHA, DNM1L, SPP2, BCL3, NCOR1, LTBP2, MAPT, SCRIB, MCF2L, DIS3L2, APOB, STOML2, FOXP4, NUP93, NUMA1, EZH2, HMGCR, SEC61B, KIAA1958, RPS3A, CALD1, DCAF8, ABCB11, ZNF639, SAR1A, NOC2L, PTPN12, GLCE, CEP170, BCL10, SGK3, ENO3, VIRMA, TICAM2, FNTA, UBAC1, SORBS3, FOXK2, UHRF1, SYNJ1, YY1, STT3B, SLCO2B1, EHHADH, LUC7L2, HCLS1, NIBAN2, CCDC25, PATL1, PANK4, COPA, ESYT2, RNPS1, STUB1, EHD3, STBD1, MINDY1, BORCS7, GOLGA4, YBX1, RNF20, RIC1, ACD, EHBP1, PTPRA, EML4, SERPINA1, TMEM94, CGN, TLN2, ABCA1, SUGP2, DYNC1I2, ADGRG6, TRA2A, EIF3D, PCYT1A, VCAN, PARD3, PEX11G, DMTN, OCIAD1, RIGI, TPM3, STEAP3, TAF12, BIN2, RCC1, CASKIN2, TCOF1, HACD3, ATP11C, NCOA2, WDR55, SNX12, FBLN2, KANK1, AKT1, PRDX6, ZCCHC8, TRIM25, CADPS2, PRPF3, RIPOR2, SERBP1, COIL, RANBP3, EIF4G1, CDS2, TMCC3, CENPE, PAK1, APOL1, SRGAP2B, MTDH, PHKA2, PPP1R9B, SCLY, PRPSAP1, CHERP, ACSS2, PLG, TSC22D4, HECTD1, RANBP1, PSMA3, MAP4, SUN2, BCLAF3, PGAM5, SUB1, TP53BP1, HLA-A, DOCK10, ZNF638, FBLN1, GTF2I, FNBP1L, RANBP10, RAF1, TMEM238, GATM, STIP1, TGOLN2, BRD10, ANKZF1, AGXT, CSRP1, BCLAF1, MDC1, ATP5F1A, SNTA1, SNRNP200, CAT, PRKAB1, P4HB, PDCD11, TMEM115, INTS6, EXOC3L4, SMARCC2, CRTC2, RALGPS2, SLC4A7, SELENBP1, UBA1, N4BP1, SFT2D2, PLIN3, MNAT1, ZC3H13, TASOR, AR, NIPBL, PLEC, UGP2, CTNNBL1, ADGRD1, NAMPT, FLNA, HSPE1, DLG1, GOLGB1, AIF1, LLGL2, MPRIP, MSL3, FN1, EVA1A, VIPAS39, PRPS1, KDM2B, SLC4A1AP, KMT2B, ZIM2, PNISR, RPL14, FLOT1, CHMP1A, HSPA9, TBX3, PAK2, ARID3A, GPX1, DAB2IP, UGDH, SORBS2, RHBDF1, PLN, FXYD1, DDA1, NFIL3, FGD3, ZFYVE26, RAPH1, ASXL2, MAP7D1, PARP9, IFI16, PHF12, ADD1, NUMB, CCDC51, HEATR5B, HSD17B4, NDUFV3, EVI5, ZNF516, MSL1, ABCF1, HIC1, LPIN2, SCARF2, NAF1, AIFM1, TMPO, HSP90AA1, PHC3, PRKAR2B, RETREG2, JCAD, TXNRD3, PPP1R9A, ARID4A, PPP6R2, SEPTIN7, SPAG9, IL33, AGPS, CCDC88A, PTBP3, EPB41L1, DDX51, COG5, DIABLO, APBA1, AMT, SUCO, FNDC3A, HSPH1, ANKS1A, SIGLEC7, MLXIPL, IFT43, BRD3, XPO4, SAAL1, DDX23, DMP1, RBL2, WAPL, MRPS17, ACADM, C5AR1, PALM3, SIRT1, POLR3C, SLC66A2, NMNAT1, AGFG1, FOXK1, SERPINC1, LRRFIP2, PJA2, RCHY1, ITGA4, CLDN1, EVA1B, RBM15, FNDC3B, SYNPO2, LMNB1, MPZL1, PLEKHA4, SH3BP5L, BCL9L, VPS4A, CD248, SND1, WRNIP1, TERF2IP, SIK2, TLN1, ANKIB1, TBKBP1, TRA2B, SRRM2, RALBP1, CYBRD1, SYAP1, SLC43A2, TCP1, RND1, WDR59, CDK12, TCP11L1, TBC1D4, MYO18A, PSIP1, EHBP1L1, SCRN2, UCHL3, SSB, EI24, VAPB, TMEM184B, AFDN, TMEM123, CLASRP, UCK1, CNST, WDR4, TMX2, SIPA1L2, ATM, NME2, PPP1R10, SUPT6H, CA2, SPECC1, ZC3H18, SCML2, DOCK2, LEMD2, PPFIBP2, NF1, NUP155, PHKB, ALDOA, PRKDC, SLC20A2, GATAD2B, BOP1, PCK1, CDC42EP3, VPS9D1, HSPD1, RSRC2, FTCD, GTF2F2, HSPA12B, PRP4K, BNIP2, STX17, H4C1, SCAP, TJP1, ERO1A, SEC14L2, PHRF1, MOB1A, PHF3, MMACHC, DDX24, KIDINS220, LIMCH1, SRPRB, RSL1D1, IL1RAP, UFD1, MAP2, SOWAHC, SART1, MIF, NGFR, MYEF2, MAP1B, MORC2, H1-2, MSH6, PRKAG2, NPM1, RAD23A, PLD1, NCOR2, SPRY4, SLC38A1, PRKD1, YRDC, PEAK1, PGAP1, RAPGEF1, SRSF1, PCBP1, CERT1, NUP50, RUBCN, ZFYVE21, LMCD1, FRYL, ACAP2, PHF6, RYBP, ATXN1, KATNB1, SDAD1, UFL1, DOK1, CERS2, RBM39, ZNF687, SPTBN1, SCYL2, NOP58, PDIK1L, SRSF3, TAF7, CBX3, TANC1, NFIX, MCM3, SH3GL1, FRK, CXADR, FNBP4, STARD10, SIRT6, GSK3B, DCP1B, TPD52L2, CAMKK2, TRRAP, MCMBP, SYNE1, LGALS1, CTTN, CTNND1, SAFB, TTC7A, SRSF2, SLC15A4, IQSEC1, SSH3, LIN52, ZNF768, BCL9, MCM2, PKM, EXOSC9, THADA, ZFP36, ITGA9, CARMIL1, MTSS2, TMEM63B, ZBTB20, DENND4A, AJUBA, FMO5, PGRMC1, PI4KB, RPLP2, RIC8A, NOLC1, STARD3NL, SLC35B2, GPI, AMPD2, DYNC1H1, NELFE, ADGRA2, PTPN2, HNRNPA1, PPIP5K1, CCDC61, AKAP1, RPRD2, CYP2C8, ITPR3, TRIOBP, PPAN, LBR, SMIM1, FRMD4A, PTDSS2, RASAL3, ARAP3, MME, DDX54, COPE, IMMT, CD2BP2, CTIF, RRP12, ITGA5, ANTXR1, LYAR, PSMB10, ALAD, CDK11A, ADAM17, SKIC2, MIOS, OSTM1, SRSF6, CHST13, REPS1, PAXBP1, DNAJB2, AFAP1L1, RAB8A, ACO1, APEH, EPN1, EIF4ENIF1, AP3B1, DUSP16, NUP98, MAP3K8, VPS13B, PSEN1, KRT18, SKP1, SENP3, BAD, DDOST, AKAP13, PLEKHA7, SNRNP70, MTMR6, ARGLU1, ITGB1, MTMR10, DNM1, TNIK, HNRNPA3, MYH11, KIF11, RAB3IL1, ANP32A, RIDA, SCAF1, INPPL1, WDR44, PACSIN3, ETV6, ATF7IP, ARL6IP4, SP100, FOXA1, FRMD6, TRIM24, ATP2B1, STARD13, SLC43A1, EVL, SIPA1, H3C15, SEL1L, SMARCC1, SOS1, OAS2, RBM15B, RNF31, CD2AP, KIF12, NPY1R, PPL, PGM1, LEO1, NSF, C11orf68, PHLDB2, ATOX1, CROCC, FEZ2, AFP, TFAP4, GAPDH, ZMYND11, SLIRP, CLDN3, TPD52, STIM1, LIN28B, PHETA1, GCGR, AP1S1, GPHN, GREB1, SCFD1, IQGAP2, CLN6, ZNF362, C12orf43, SCAF11, VCPIP1, GNL1, SVIL, CHD8, KRIT1, CDHR5, EPHB4, KLC4, YIPF1, UBR4, OBSL1, KIAA1671, DHX8, SRRT, ANAPC2, ARHGAP35, TLE1, RALGAPA2, OR14A2, BUD13, DNMBP, PMVK, PNN, EPHB1, MGA, SDC2, PCGF6, UBAP2L, STX4, HSPB6, FAM171A1, KCNA10, RRAS2, ARMC10, TF, CDK18, TNFAIP3, RGS19, LRWD1, AVPR1A, TNS2, G3BP2, FKBP8, RWDD2B, GJB1, DPYSL3, PRKD2, FAM53C, EIF5A, STRIP1, BRD7, SNAPIN, OSTF1, MDP1, SETD2, WDR24, CAP1, KANK2, TIMM8A, TGFBRAP1, ZNF512B, ELOA, ARHGEF40, NAA10, SRF, ANK2, ZYX, RIPK2, NKRF, MAVS, MAP1A, CC2D1A, CXCR4, SHC1, RPS6KA3, PPP1CC, CXCR3, TAGLN2, KDM3B, CLNS1A, SNX2, RBM26, MSN, TIMM9, SEC62, FAH, GRSF1, MIDEAS, ARHGEF12, PSMF1, TSPAN13, RNF139, ERBB3, PEA15, BNIP3, NUCB1, NGEF, AK2, DDI2, MTOR, TP53I11, SCAMP2, HNRNPK, JMJD1C, PTPRC, PROSER2, GNB4, GSTA1, TMEM45A, SRSF5, ZNF609, GAS2, ARCN1, C2CD5, ZNF703, ATP13A1, CPSF3, ACACA, AHSG, TANK, FGFR4, CCDC86, SNX17, CDC42BPB, GYG2, MYCBP2, HSP90B1, RBM33, LNP1, RMDN3, TTC7B, SNTB1, ZFYVE16, PPP1R3G, RETREG3, CORO7, UBXN7, ATP5F1B, NRBP1, TNS3, ARHGEF16, RBM25, RPL18A, FAM234A, HMGCS2, LSM14A, GTF2F1, SIPA1L1, WDR26, PPIG, HEXIM2, ZNRF2, RBMX2, SLC26A6, SULT2A1, CPS1, HSPA1B, FIP1L1, HEPACAM, RABGAP1L, SLU7, SET, EIF3C, PTOV1, TRPM7, ADH1B, UQCRFS1, XIAP, SYNCRIP, TOM1, SRRM1, TFDP1, HSF1, MED24, CHAF1A, NES, MAPRE2, FKBP5, DNAJC11, PROX1, KMT2A, DOK3, FUBP3, IARS1, M6PR, PNMA3, GPS1, ACAD9, PGD, RPS3, CRYBG3, PIEZO1, SASH1, PRPF38B, FRY, HBA1, SERPINA10, GBF1, FAM8A1, EXOC1, TRAPPC12, HTT, CHCHD3, RPRD1B, GLCCI1, FTH1, ADAM22, FARP1, USP20, PCSK9, DNAJB6, AKR7A2, CACHD1, CEBPD, GPAT3, TBC1D15, PTPN3, SLC2A10, TEX2, SEC16A, CCAR1, MLF2, RPL4, ATG9A, TBC1D25, ARHGAP17, DHX16, MVD, AHCTF1, FCER1G, RAB11FIP2, TNFRSF14, LMOD1, TBXA2R, PVR, PLXNB2, LMNB2, FGR, CCPG1, MICAL3, TFG, ANXA4, MSI1, GMPR2, OGFR, PPP3CA, MCC, HNRNPL, SMC4, ACBD5, GOLPH3, NAV2, SURF6, H1-10, PDCD5, SOX6, AGXT2, CASK, FAM169A, RBMXL1, DUSP9, UBN2, ARHGAP12, UTP14A, ATP11A, SYNE2, HUWE1, HSPA5, MISP3, MIA3, WBP4, PARP10, MCAM, AKAP17A, CLASP1, HNRNPM, NMUR1, CYP2C9, SRSF7, BAZ2A, ZC3H12B, SSH1, PDLIM7, ZMYM4, GSE1, THOC2, RING1, GNG12, VDAC1, MICAL1, BCAM, PRKAR1A, PPFIBP1, PTPRCAP, GBE1, BAG4, MAP2K4, RSRC1, ZNF318, PPP1R1A, UBE2O, PRDM2, GP1BB, ELMO2, GRAP2, EIF4B, COPB2, LTB4R, CDK1, NSMCE3, SLC4A1, TMEM100, SHROOM2, NSUN2, DSN1, RRBP1, SPECC1L, TOE1, CAVIN2, STX10, ACTL6A, ANXA6, USE1, PHKG2, CDK17, CRYZ, TRIM28, WDR43, PSMD1, MAPK6, COMT, PPP1R7, MIA2, EPB41, CLIP4, PCNX3, TBC1D2B, PLEKHA3, CAMSAP3, MYCT1, WRAP53, CNKSR3, TRMT10A, SNW1, CHLSN, HNF1B, HBB, KIAA1191, MTMR12, NOP14, LIMD1, HNRNPA2B1, COBLL1, HSPB2, PTPN11, EEF2K, TNRC6A, EML3, NCOA1, SP110, WASL, BICD2, ADH4, WAC, MBLAC1, SLC38A4, ZNF608, CANX, CLDN5, SZT2, TRIM56, DDB2, RAB3GAP1, MGMT, HBP1, PGAM1, PPFIA1, C3, PKD2, IL10RB, XPC, RAB12, CCT4, OSBPL3, SYNM, CLPP, PTTG2, ALKBH5, RGS14, MED12, ZZZ3, ZC3HC1, GLYAT, PDAP1, ICE1, LARP7, NAA38, CSTF3, PPHLN1, TCF20, DYRK1A, PTPN14, ZDHHC5, FYB1, SMAP2, RAI14, PFKFB2, ZFHX3, DAAM2, IRF2BP2, RTKN, NFIC, IMPDH2, NOS3, WDR20, NDRG1, LYN, PRKCE, PNPLA2, MCRIP1, EPC2, RBBP6, PATJ, ZNF740, AGTR1, ARHGEF17, LILRB3, ADCY6, RBM5, MYH10, TRIP10, KBTBD11, USP15, TOMM70, NID1, PTS, ATG2B, CBX1, HPCA, CIZ1, DUT, ANXA2, ABLIM1, RAD23B, SGTA, HSPBP1, NCKIPSD, TMEM245, SRI, EEPD1, RBM7, SBF1, EPB41L2, LRRFIP1, COL4A2, TBC1D24, PDHA1, HECTD4, COL6A3, ARHGEF11, VIM, SON, PALLD, USP28, SF1, EXOC2, RPS10, SRSF12, ESYT1, RPL12, EHD2, PDLIM2, PGM2L1, ARHGAP45, ACIN1
Column: 41392_2019_67_MOESM4_ESM.xls-Site_ident-Gene_name
Caption: the modified sites and peptides are listed in Supplementary Data S3 and Supplementary Data **S4**  Supplementary Data S4

Paper: PMC6799812
